Gene lists read by software from the paper's tables and supplementary files (Rummagene). Names were converted to human gene symbols, whatever the organism studied; row order is not kept.

Genes (11): CRKL, SPI1, NPM1, RNF220, MFN2, KCNQ5, PLXNB2, ANAPC7, TASP1, SFMBT2, ATAD1
Column: ijms-24-03215.nxml--Host_Gene
Caption: Some circRNAs, such as circATAD1 and circPLXNB2, are predominantly found in the nucleus [47,48] (**Table 1**)  Circular RNAs in acute myeloid leukemia (AML)ATAD1PLXNB2Ring Finger Protein 220KCNQ5SFMBT2NPM1MFN2RNF220CRKLSPI1TASP1ANAPC7

Paper: PMC9967498
